Paper: PMC8997533
Gene lists read by software from the paper's tables and supplementary files (Rummagene). Names were converted to human gene symbols, whatever the organism studied; row order is not kept.

Column: cells-11-01192.nxml--EJC_Component
Caption: components have frequently been discussed using different names and these aliases are listed in **Table 1**  Common aliases used to describe each of the major EJC components discussed in this paper as RBM8A, MAGOH, EIF4A3, and MLN51. Included are the model organisms used to find in which species the alias was first identified or used with corresponding referencesRBM8ATsunagiBOV 1MAGOHEIF4A3NMP 265DDX48MLN51BTZ
Genes (4): RBM8A EIF4A3 CASC3 MAGOH
